Paper: PMC8667451
Gene lists read by software from the paper's tables and supplementary files (Rummagene). Names were converted to human gene symbols, whatever the organism studied; row order is not kept.

Column: 12885_2021_Article_9058.nxml--GeneA
Caption: with overall survival in patients with oral squamous cell carcinoma (P < 0.05; Table **3**)  IFI44L was significantly associated with overall survival in patients with oral squamous cell carcinomaIFI44LMSCSCG5HOXB2LAMB3TPM3NR4A2MMP9ALDH1A1ADH1BMMRN1ID4
Genes (6): HOXB2, IFI44L, LAMB3, MMP9, MSC, SCG5

Column: 12885_2021_Article_9058.nxml--GeneB
Genes (6): ADH1B, ALDH1A1, ID4, MMRN1, NR4A2, TPM3

Column: 12885_2021_Article_9058.nxml--Gene
Genes (12): ADH1B, ALDH1A1, HOXB2, ID4, IFI44L, LAMB3, MMP9, MMRN1, MSC, NR4A2, SCG5, TPM3
